Paper: PMC7985261
Gene lists read by software from the paper's tables and supplementary files (Rummagene). Names were converted to human gene symbols, whatever the organism studied; row order is not kept.

Column: fonc-11-631546.nxml--Gene_Symbol
Caption: immune-related genes in terms of their C-indexes were enrolled for subsequent model screening ( **Table 1**)  Top 20 prognostic immune-related genes in GSE49710CDK4GHRLMC4RPPP3CBLIFRSCG2MIAMAP2K2NRG1PPP3CC
Genes (10): ADRB2 PLXNC1 UTS2B PIK3R1 PIK3CD ULBP2 PLXNA4 RORA TNFRSF25 THRA

Column: fonc-11-631546.nxml--Gene_Symbol_1
Genes (10): PPP3CC PPP3CB MAP2K2 NRG1 LIFR SCG2 CDK4 MC4R GHRL MIA
